Gene lists read by software from the paper's tables and supplementary files (Rummagene). Names were converted to human gene symbols, whatever the organism studied; row order is not kept.

Genes (72): ADGRL4, F12, ACMSD, AMN, F13B, EMC9, ANHX, E2F4, AKAP14, ALDH7A1, ALAS2, ADAM18, ABHD4, DYNC1I1, EXOSC1, ACKR1, ADPRHL1, ANKUB1, DOC2B, EMP1, ESPN, EIF1AD, ABCB9, ANKLE1, EPB42, DSCAM, ACTL6B, ELK1, AMPH, ADAM12, DPEP1, ADCY6, ADARB2, EPHA8, EPHB3, DST, AGER, ALDH16A1, ACOT7, EIF4EBP1, EXO1, ABHD17B, AKAP6, EXD3, DRD5, ADAMTSL3, ANKDD1A, EXD2, EMILIN3, ADRB1, E2F2, ABCG2, ERICH1, DUOX1, EZH1, ACSM3, EXOC4, EXTL3, EFNA5, DOP1B, DSG4, AIFM3, ERMP1, ADM5, AEBP1, EFHB, EPHA7, DUSP15, AICDA, ESPNL, ADCK2, ADAMTSL1
Column: pone.0306759.s001.docx-0-A2M

Genes (67): FIP1L1, ATP6V0A4, ATAD2B, BEST4, FAM50A, FMO4, AQP1, FBXO7, BOLL, APOH, FAM167B, BACE1, BNIP3L, AP1S1, BRICD5, SAXO1, ARHGEF38, FGF22, B4GALNT1, BLACAT1, FBXO40, RIPOR3, APBA1, FBLN7, FBXL7, ARHGAP19, FER1L5, FLRT1, ARL8A, FAM186A, FAM120AOS, FAM124B, ADGRB1, SACK1G, FCHO1, BIRC5, BPIFC, TENT5C, ARSI, FGF8, FAM9B, FGD5, BFSP1, LVRN, BFSP2, FEZ1, FAM9A, ATP2A1, FBP2, ATP6V0C, MIMS2, GARIN2, ART3, ATF3, BMP15, BRINP1, ASPG, FBXO9, F3, FECH, ART5, VCF1, BCAR3, APOBEC3F, FBRS, BOD1L2, FAM81A
Column: pone.0306759.s001.docx-0-ANXA2R

Genes (76): GCNT3, GNAL, GNA14, GABRG3, FOXK1, SPMIP6, C2CD4C, BTG4, GNG8, GKN1, CALML4, CACFD1, UQCC3, GPRIN2, FXYD4, LYLDT1, GABBR2, C2orf72, CACNG1, GPR26, CALCR, C17orf78, GABRA4, GJC2, CACNG4, GDA, GPR146, GNAO1, MEIOC, FOXRED2, CDIN1, GOLM1, BORCS6, TAMALIN, GID4, POPDC1, GIPC2, ADGRF5, GBGT1, GPIHBP1, GLUD2, FSTL4, C16orf95, CALN1, C1QC, GBX2, GALR3, GAREM1, CIMIP2C, FOXP3, GPR101, GIT1, FSCN3, CLBA1, FOXC2, CFAP410, GDF5, C8orf34, CALU, C11orf86, HROB, C15orf62, GHSR, FSIP1, GNPTG, ARMH4, CALCB, CIMAP2, CALHM1, C10orf90, GLRX5, FSD2, GPR62, GJD3, C6orf118, FXYD2
Column: pone.0306759.s001.docx-0-BSN

Genes (79): HARS2, HBM, GTPBP10, CHGA, CARTPT, HLF, HBQ1, CCNO, CCDC184, CCK, CHDH, CCDC8, HOXA6, CDK15, HIRA, ITPRID1, HDAC11, CERS3, GREM2, HMGCLL1, HAGHL, CDK2, DRC12, GRIN2B, CFHR2, CD1B, GSPT1, HBZ, HAO2, CCR8, CERCAM, CDKL2, HBD, HMBS, CCDC68, CCDC57, CFHR3, HPCA, H2BW2, HDGF, HPGDS, CD101, CFAP53, CCDC137, CDH22, HDAC1, CDC34, CDT1, HAPLN4, HMGXB3, NSG2, CEACAM21, CENPI, MIX23, HAO1, HORMAD2, CDYL2, CCDC70, HOMEZ, CCDC28B, CELSR3, HEPACAM2, GSK3A, HOXC10, CHODL, CDH5, CC2D1A, CD244, CBLN1, CFAP47, CCZ1, HIF3A, H1-8, GRB7, H4C13, HABP2, HOXD8, HILPDA, CHIA
Column: pone.0306759.s001.docx-0-CAMK1

Genes (70): DBH, DLST, CLEC4M, DLGAP2, CPT1A, CXorf58, CSMD2, DCUN1D3, COL22A1, CHRNA10, COL12A1, CHPT1, CYP2S1, DIO2, CORIN, CYSLTR2, CRX, CNKSR1, CREB3L3, DNASE1L3, CMKLR1, DDX4, DMTN, DMWD, CRYM, DNAJA4, DNMBP, COA7, CRISPLD1, DEFB121, CUBN, DMBT1, CHRNB1, DCAF12, CNPPD1, CREG1, COL1A1, CXCL12, DNTT, COPS7B, DNAJC5B, CSF2, DLK2, CLIC5, CRYBB3, CCN1, DNAJC17, CITED4, CITED1, DNMT3L, CHRNA9, CHRNB3, DISP2, DNAL1, DEFB126, CST6, CLEC11A, CST9, CHRNA4, DEFA4, CLIC1, CYP2J2, CSF1, CYP2A6, CLDN18, DBF4B, POU2AF3, DENND2A, CYLC1, CXCR3
Column: pone.0306759.s001.docx-0-CHP1

Genes (76): ITGB1BP2, HSPB6, KCNK12, KCNS3, KLRG2, IQCF5, HTR3C, IHH, KCNS1, IFITM10, HSD3B1, KRT25, KRT36, DRC11, ITGAD, IGFBP3, KCTD17, INSRR, LBX1, KIAA1614, KIR2DS5, HTN1, LAS1L, LEKR1, KRT79, KCNQ3, H2AP, KRABD3, INTU, JAZF1, KIF2B, LGALS3, CNMD, ISG20L2, KRT75, KCTD4, ISL1, KRT14, ITSN1, HSDL1, KIR2DS1, KLK8, NHSL3, IFNA5, ITGB4, KCNK3, KRT1, KLB, KRTAP4-12, IGDCC4, KRTAP5-9, LEO1, KIF25, KIF20B, KCND3, LDB3, KLF1, IFI27L1, HSBP1L1, KRABD2, KRT4, ITGB7, KHSRP, HSD11B2, HUWE1, LCE1E, ING4, KLHL25, LHX5, KIF5C, IGSF5, KIAA1549L, LILRB5, IRX2, IL3RA, NEXMIF
Column: pone.0306759.s001.docx-0-HPSE2

Genes (73): NDRG2, MAN2B2, MMD2, MICAL2, MLX, MCM3, MAGEB4, LYPLA2, MRM1, LZTS3, MAST1, MATN3, MKRN2, MRPS26, NHSL2, MAGEA6, MBNL3, MRGPRX3, MAGEE2, MXI1, MYOD1, NCAN, NNAT, NEU2, NAA11, MAMLD1, MYOCD, MAPK12, NDUFA9, LYPD3, LYPD1, SLC60A1, METRNL, LTK, NFKB2, MYT1L, MPDZ, MAGI2, MMP1, NOS1, MRAP2, MED28, NPBWR2, MLLT10, NAPRT, MVB12A, MPZL2, MANEAL, MARVELD2, NEUROD6, METTL21C, NCKIPSD, MAP1B, NCS1, MSRB3, NOL10, MAPRE3, MOK, MKRN1, MEIS3, LYL1, NGF, NKX2-5, MXRA5, NOX5, MLIP, NDUFAF5, MNAT1, NEGR1, MMP24OS, MRC2, MUC5B, NOVA2
Column: pone.0306759.s001.docx-0-LTBP4

Genes (81): PPP1R3B, OXGR1, PDZD9, PIGR, PDCD1LG2, PAGE5, PLPP3, PARP2, OR2C3, PDCD5, PADI1, OPTC, PHAX, OLFM3, POLR3E, PRDX6, PMP22, OR2F2, PLXNA3, OPRK1, PAEP, PCSK1N, PPP1R17, PGC, POLR2H, NXPH1, PIPOX, PCDHGC3, OPRL1, PCGF5, NRDE2, PPP1R12C, NUDT17, PRMT7, NUDT6, NTRK3, OR5V1, PITHD1, NPY1R, POM121L12, OBP2B, OXER1, ONECUT2, OSBP2, ODF1, PIF1, PACSIN3, NRXN3, OR10C1, NRG3, PPARG, PRG2, PPME1, PLXNB2, POM121L2, PHLDB1, POLL, PDGFB, PACRG, PCDH18, PPP1R2C, PREX2, PIP5KL1, OAZ1, POLR3K, PEX5L, PIM1, OR1F1, OVOL1, NPHS2, NUDT10, P2RX2, PINK1, PDYN, OR1D5, PRAP1, PRLHR, OR1G1, PRR15L, OSCP1, NXPE4
Column: pone.0306759.s001.docx-0-NPC1L1

Genes (58): RHOD, RBPMS, RAB7B, RASSF8, PWP2, RAB3A, PTK6, PRSS16, PSG7, RGN, PRSS54, RIPPLY2, PTPRS, RNF123, NECTIN4, PTCH2, REG3G, RAMP2, RAB3B, RIMS1, R3HCC1L, RARB, RNF10, RBBP8NL, PYCR1, RAB11FIP4, RMND5B, PRRG1, RFPL1, R3HDM4, PURB, PSMF1, PTHLH, RARG, PXDC1, RIN1, PTGER3, RGS6, RGSL1, RNF122, RASA3, PXDN, RNF214, RTL5, RHD, RBM38, RAVER2, REG4, RORB, PTTG2, RAB4B, RNF187, RBFOX2, RILP, RETNLB, PTPRA, RAB40A, RGS5
Column: pone.0306759.s001.docx-0-PRR7

Genes (58): SEMA6C, SGCZ, SH3GL1, RPAIN, RP9, RPS6KA6, SLC14A1, RPH3AL, SHANK2, SFRP2, SLC25A39, SEL1L2, SHISA7, SCGB2A1, SLC22A11, RPL3L, SERPINB7, SLC16A11, SFTA2, SLAMF9, SLC22A24, SLC13A3, SIGLEC6, SDCCAG8, SGK2, SAP30BP, RTKN, SLC22A8, SLC16A4, SCGN, SIRT6, RSPH3, RRP1, SLC17A9, SLC17A1, SLC17A3, SHANK3, SCRG1, SERPINA3, SHE, RSPO2, RUNDC3A, SLC26A9, S100A5, SLC17A6, S100A16, SLC22A16, SIRT3, SH3GLB2, SKA1, RPP40, SELENBP1, RSPO3, SLC24A2, SELENON, SERGEF, SLC25A37, SLC22A31
Column: pone.0306759.s001.docx-0-RP11-495P10_6

Genes (75): SLC31A2, SLC6A9, SNCG, SNED1, STOX1, THRA, TEK, SLC4A3, STX6, SPNS1, CIMIP4, THNSL2, SPACA7, SPRR2B, SORCS1, SLC51A, STIP1, SLC6A13, SULT1E1, SLCO1A2, SMARCD3, SNX3, SYT6, TANGO2, SYPL2, SNX1, SLC38A5, TLK2, TELO2, TBC1D21, TIE1, SSTR4, SMIM24, SPAG11A, SPATA45, SMR3A, STC2, SRRD, SLC41A2, SPATA21, SOX7, SMG6, TLR3, SLCO1C1, WHR1, TESC, SLC2A11, STAC3, THRB, TM4SF20, SLC5A7, TIMP4, SLC4A5, TEX13B, SLC2A12, STRADB, TCF21, SLC48A1, TDRD10, SOX11, SLC4A1, SLC43A1, TBC1D25, SRSF5, SWT1, SLC5A8, SNRNP35, SYT4, TGM2, TCEA3, TAC3, THPO, SLC6A8, SSTR2, TG
Column: pone.0306759.s001.docx-0-SLC29A4

Genes (77): TPBGL, USP49, ZFAT, ZBTB8B, ZIC2, ZFYVE19, TMEM259, UNC119B, TRAP1, TNN, TPTE, TMEM235, RTL3, TMOD1, WFDC5, WIPF3, TYR, VSIG2, UBOX5, WFDC2, TSPO2, TMEM255B, TNFSF18, UBAC2, UBE2D4, TRIM17, TRAF1, ZMYND11, USB1, CFAP57, WDR46, TRNAU1AP, ZC2HC1B, TTBK1, TMEM95, VN1R1, ZNF16, TMEM26, TMEM150B, YBX3, ZFPM2, TRDN, YPEL4, ZBTB39, ZMYM6, TIPE3, TMEM178B, TNNI3, TMEM37, TRIM2, TSSC4, WDR45, YBX2, TPGS2, TP53I3, TUB, TRPC4, TRAK2, ZC3H12B, ZFP92, ZFYVE9, WDFY4, UBE2Q1, TNFSF11, TXNDC2, ZCCHC3, TUNAR, USP26, TOM1L1, XRCC6, ZFP1, USH1G, TRPM2, WDR62, VCX2, TSPAN5, TTLL11
Column: pone.0306759.s001.docx-0-TMEM120B

Genes (23): ZSCAN31, ZNF628, ZNF577, ZNF667, ZNF536, ZSWIM5, ZYG11A, ZNF530, ZNF70, ZNF696, ZNF470, ZNF446, ZNF671, ZNF620, ZNF836, ZNF514, ZNF717, ZNF79, ZRANB3, ZNF629, ZNF843, ZNF442, ZNF71
Column: pone.0306759.s001.docx-0-ZNF254

Paper: PMC11548836
